Paper: PMC7519254 (part 3 of 4)
Gene lists read by software from the paper's tables and supplementary files (Rummagene). Names were converted to human gene symbols, whatever the organism studied; row order is not kept.

Column: pnas.2002806117.sd04.xlsx-Signatures_in_3C_D_and_5E_F-Unnamed_343
Genes (5): E2F2 KIR3DS1 NKG7 POMP ZFAND1

Column: pnas.2002806117.sd04.xlsx-Signatures_in_3C_D_and_5E_F-Unnamed_345
Genes (5): ARG1 CYB5B E2F4 JOSD2 SLC2A3

Column: pnas.2002806117.sd04.xlsx-Signatures_in_3C_D_and_5E_F-Unnamed_346
Genes (5): ACOT7 ARG2 ATP5MK E2F5 PRKACB

Column: pnas.2002806117.sd04.xlsx-Signatures_in_3C_D_and_5E_F-Unnamed_347
Genes (5): E2F6 OASL PMF1 RGCC RHOA

Column: pnas.2002806117.sd04.xlsx-Signatures_in_3C_D_and_5E_F-Unnamed_348
Genes (5): E4F1 OAS3 PDCD4 THEMIS UBE2N

Column: pnas.2002806117.sd04.xlsx-Signatures_in_3C_D_and_5E_F-Unnamed_350
Genes (5): BLOC1S3 COX6C EDN1 IFI44L MT-CYB

Column: pnas.2002806117.sd04.xlsx-Signatures_in_3C_D_and_5E_F-Unnamed_352
Genes (5): BCAS4 LAMP1 PDCD6 PHC1 SMAD1

Column: pnas.2002806117.sd04.xlsx-Signatures_in_3C_D_and_5E_F-Unnamed_353
Genes (5): AGO4 LCK PRDM1 PRMT1 SMAD3

Column: pnas.2002806117.sd04.xlsx-Signatures_in_3C_D_and_5E_F-Unnamed_354
Genes (6): EGF IKZF1 LAMP2 LCP1 MAPT TEX30

Column: pnas.2002806117.sd04.xlsx-Signatures_in_3C_D_and_5E_F-Unnamed_355
Genes (5): BTG1 CCL3L3 EGFR LEP PPA1

Column: pnas.2002806117.sd04.xlsx-Signatures_in_3C_D_and_5E_F-Unnamed_356
Genes (6): AHR DYNLT3 HDAC7 LEPR MAS1 RPS27L

Column: pnas.2002806117.sd04.xlsx-Signatures_in_3C_D_and_5E_F-Unnamed_357
Genes (6): CASP3 EME2 LFNG MBL2 TLE5 ZNRF1

Column: pnas.2002806117.sd04.xlsx-Signatures_in_3C_D_and_5E_F-Unnamed_358
Genes (6): ABRACL AIF1 EIF4E LGALS1 MEFV RNF44

Column: pnas.2002806117.sd04.xlsx-Signatures_in_3C_D_and_5E_F-Unnamed_359
Genes (6): CCND2 EIF4EBP1 ERBIN LGALS3 MEP1B MRPL20

Column: pnas.2002806117.sd04.xlsx-Signatures_in_3C_D_and_5E_F-Unnamed_360
Genes (6): EIF4G1 EZH2 LGALS9 MGST2 PPP3CA SCP2

Column: pnas.2002806117.sd04.xlsx-Signatures_in_3C_D_and_5E_F-Unnamed_361
Genes (6): CIITA EIF4G2 LIG4 PLIN2 PSMB9 SERPINB9

Column: pnas.2002806117.sd04.xlsx-Signatures_in_3C_D_and_5E_F-Unnamed_362
Genes (6): AIF1 CBLB IKZF3 MARCKSL1 MIF RHOH

Column: pnas.2002806117.sd04.xlsx-Signatures_in_3C_D_and_5E_F-Unnamed_363
Genes (6): CXCL9 EML1 GPAA1 KIAA0319L LMO1 SURF6

Column: pnas.2002806117.sd04.xlsx-Signatures_in_3C_D_and_5E_F-Unnamed_364
Genes (5): KLHDC8B LY9 MMP3 PSMB7 SLC9A9

Column: pnas.2002806117.sd04.xlsx-Signatures_in_3C_D_and_5E_F-Unnamed_365
Genes (6): CD180 EMD GIMAP1 IFI6 MMP8 NDUFB9

Column: pnas.2002806117.sd04.xlsx-Signatures_in_3C_D_and_5E_F-Unnamed_366
Genes (6): CDC25B CENPV DCAF11 LYL1 MMP9 RGS1

Column: pnas.2002806117.sd04.xlsx-Signatures_in_3C_D_and_5E_F-Unnamed_367
Genes (6): CD200 FLCN HSPB1 LYN S1PR4 VAMP8

Column: pnas.2002806117.sd04.xlsx-Signatures_in_3C_D_and_5E_F-Unnamed_368
Genes (5): ASS1 GPR137B MTPN PLD6 SRSF4

Column: pnas.2002806117.sd04.xlsx-Signatures_in_3C_D_and_5E_F-Unnamed_369
Genes (5): CD82 CENPX MVK PILRB SDHD

Column: pnas.2002806117.sd04.xlsx-Signatures_in_3C_D_and_5E_F-Unnamed_370
Genes (5): CAPRIN1 ENSA MYD88 MYL6B PIK3IP1

Column: pnas.2002806117.sd04.xlsx-Signatures_in_3C_D_and_5E_F-Unnamed_371
Genes (5): APOBEC3F EEF1A1 PSMC4 SERPINC1 TUBB

Column: pnas.2002806117.sd04.xlsx-Signatures_in_3C_D_and_5E_F-Unnamed_372
Genes (5): CD27 EP300 NAIP OCIAD2 TRAF5

Column: pnas.2002806117.sd04.xlsx-Signatures_in_3C_D_and_5E_F-Unnamed_373
Genes (5): ATM DRAP1 EPB41 FH MT-ND2

Column: pnas.2002806117.sd04.xlsx-Signatures_in_3C_D_and_5E_F-Unnamed_374
Genes (5): ABHD17B EPB41L2 NFATC3 SMAD3 SMARCE1

Column: pnas.2002806117.sd04.xlsx-Signatures_in_3C_D_and_5E_F-Unnamed_375
Genes (5): ATP5F1A NFATC4 PAG1 SENP5 SMAD7

Column: pnas.2002806117.sd04.xlsx-Signatures_in_3C_D_and_5E_F-Unnamed_376
Genes (6): ASAH1 CD46 EPS8 INPP1 NFE2L1 SRP9

Column: pnas.2002806117.sd04.xlsx-Signatures_in_3C_D_and_5E_F-Unnamed_377
Genes (6): DNAJB9 ERCC1 NFE2L2 RPL39 SLC1A5 TSTD1

Column: pnas.2002806117.sd04.xlsx-Signatures_in_3C_D_and_5E_F-Unnamed_378
Genes (6): CDC42EP3 ERCC2 GAPDH GPS1 MEF2C NFKB1

Column: pnas.2002806117.sd04.xlsx-Signatures_in_3C_D_and_5E_F-Unnamed_379
Genes (5): EREG GZMH LAP3 MFNG NFKBIA

Column: pnas.2002806117.sd04.xlsx-Signatures_in_3C_D_and_5E_F-Unnamed_380
Genes (6): AKT1 ALOX5AP MICB NFRKB PSME2 RAD50

Column: pnas.2002806117.sd04.xlsx-Signatures_in_3C_D_and_5E_F-Unnamed_381
Genes (6): ERCC3 LTB MCRIP1 MEF2A MIF NFX1

Column: pnas.2002806117.sd04.xlsx-Signatures_in_3C_D_and_5E_F-Unnamed_382
Genes (6): CD69 ERCC4 GBP2 MLH1 NOS2 ZBTB43

Column: pnas.2002806117.sd04.xlsx-Signatures_in_3C_D_and_5E_F-Unnamed_383
Genes (6): CCT8 ERF GNLY MMP14 NOTCH1 TES

Column: pnas.2002806117.sd04.xlsx-Signatures_in_3C_D_and_5E_F-Unnamed_384
Genes (6): CCN3 ERH MNDA PSMB8 RPS8 TIGIT

Column: pnas.2002806117.sd04.xlsx-Signatures_in_3C_D_and_5E_F-Unnamed_385
Genes (5): AKT2 MPL NPPA RAB1B TENT5C

Column: pnas.2002806117.sd04.xlsx-Signatures_in_3C_D_and_5E_F-Unnamed_386
Genes (6): EIF2AK4 ERN1 GZMM MPC2 NPY5R TNFSF13B

Column: pnas.2002806117.sd04.xlsx-Signatures_in_3C_D_and_5E_F-Unnamed_387
Genes (5): ESRRB NDUFS3 NRARP NT5E TMX1

Column: pnas.2002806117.sd04.xlsx-Signatures_in_3C_D_and_5E_F-Unnamed_388
Genes (6): DAXX HSH2D MECOM OGG1 RPL3 TARM1

Column: pnas.2002806117.sd04.xlsx-Signatures_in_3C_D_and_5E_F-Unnamed_389
Genes (6): ATP6V1G1 AZI2 EVI2B ITGAE MSH2 OLR1

Column: pnas.2002806117.sd04.xlsx-Signatures_in_3C_D_and_5E_F-Unnamed_390
Genes (6): DDX21 ETF1 EZH2 MSN NAA38 OPRM1

Column: pnas.2002806117.sd04.xlsx-Signatures_in_3C_D_and_5E_F-Unnamed_391
Genes (5): ARF5 FANCA MYB ORM1 SCPEP1

Column: pnas.2002806117.sd04.xlsx-Signatures_in_3C_D_and_5E_F-Unnamed_392
Genes (6): FANCD2 LIMK1 MYH9 ORM2 OSBPL3 TSC22D3

Column: pnas.2002806117.sd04.xlsx-Signatures_in_3C_D_and_5E_F-Unnamed_393
Genes (6): FAP HLA-DMA NBN OSM TAGLN2 TIMM17B

Column: pnas.2002806117.sd04.xlsx-Signatures_in_3C_D_and_5E_F-Unnamed_394
Genes (6): ANXA5 MUS81 NCK1 P2RX1 STOX1 TOMM20

Column: pnas.2002806117.sd04.xlsx-Signatures_in_3C_D_and_5E_F-Unnamed_395
Genes (6): ATM CCNY CLSTN3 GRAMD1A P2RX7 TBCA

Column: pnas.2002806117.sd04.xlsx-Signatures_in_3C_D_and_5E_F-Unnamed_396
Genes (6): ANP32A DDIAS NECAP1 NEDD4 NOX4 SLA2

Column: pnas.2002806117.sd04.xlsx-Signatures_in_3C_D_and_5E_F-Unnamed_397
Genes (6): CAPZA2 GMPPA NFATC2 RPL5 SERPINE1 SKA1

Column: pnas.2002806117.sd04.xlsx-Signatures_in_3C_D_and_5E_F-Unnamed_398
Genes (6): BIN2 CD63 CLPP HEPACAM IL20 NOTCH2

Column: pnas.2002806117.sd04.xlsx-Signatures_in_3C_D_and_5E_F-Unnamed_399
Genes (6): IL22 PNP PPP1CA REEP3 RPS12 TYMP

Column: pnas.2002806117.sd04.xlsx-Signatures_in_3C_D_and_5E_F-Unnamed_400
Genes (6): GRAP2 NDUFB6 NTRK1 REG3A RHOB SKA3

Column: pnas.2002806117.sd04.xlsx-Signatures_in_3C_D_and_5E_F-Unnamed_401
Genes (6): AUH C6orf89 DENR EEF1B2 F11R P2RX7

Column: pnas.2002806117.sd04.xlsx-Signatures_in_3C_D_and_5E_F-Unnamed_402
Genes (6): ARRDC3 FEN1 FOXP3 NDUFA11 PRDX1 SFMBT2

Column: pnas.2002806117.sd04.xlsx-Signatures_in_3C_D_and_5E_F-Unnamed_403
Genes (6): EXOSC4 FER GAL IDS PAK1 PSMB6

Column: pnas.2002806117.sd04.xlsx-Signatures_in_3C_D_and_5E_F-Unnamed_404
Genes (6): DENND2D FES IL21R MTHFD2 POLR2J ZNF580

Column: pnas.2002806117.sd04.xlsx-Signatures_in_3C_D_and_5E_F-Unnamed_405
Genes (6): CSNK2B FGF8 HEG1 PAK2 R3HDM4 TLR7

Column: pnas.2002806117.sd04.xlsx-Signatures_in_3C_D_and_5E_F-Unnamed_406
Genes (6): FGF10 MT-ND1 OAS1 PAK3 PDCD10 TLR8

Column: pnas.2002806117.sd04.xlsx-Signatures_in_3C_D_and_5E_F-Unnamed_407
Genes (6): COPS3 MAPK15 MICOS10 P2RY11 PAWR PDE2A

Column: pnas.2002806117.sd04.xlsx-Signatures_in_3C_D_and_5E_F-Unnamed_408
Genes (6): CASP1 DUSP4 FGFR1 IL23A OFD1 PAX1

Column: pnas.2002806117.sd04.xlsx-Signatures_in_3C_D_and_5E_F-Unnamed_409
Genes (6): CLEC4A ENPP3 FGFR2 MCM5 MTERF4 RER1

Column: pnas.2002806117.sd04.xlsx-Signatures_in_3C_D_and_5E_F-Unnamed_410
Genes (6): ATXN10 CD2BP2 FHL1 FOXP3 GPRC5B MT-CO3

Column: pnas.2002806117.sd04.xlsx-Signatures_in_3C_D_and_5E_F-Unnamed_411
Genes (6): ATF5 EXOSC3 GHRL HLA-DRB1 HNRNPF RPS6

Column: pnas.2002806117.sd04.xlsx-Signatures_in_3C_D_and_5E_F-Unnamed_412
Genes (6): B3GNT2 PHLDA1 RPL32 SASH3 SERPINF1 ZBTB7B

Column: pnas.2002806117.sd04.xlsx-Signatures_in_3C_D_and_5E_F-Unnamed_413
Genes (5): ASB2 GAL HNRNPD RPLP0 VASH1

Column: pnas.2002806117.sd04.xlsx-Signatures_in_3C_D_and_5E_F-Unnamed_414
Genes (6): CEP164 FAM107B LEF1 PF4 RBCK1 RGS3

Column: pnas.2002806117.sd04.xlsx-Signatures_in_3C_D_and_5E_F-Unnamed_415
Genes (6): ADRM1 ANXA2R FOXG1 HSCB MZB1 PF4V1

Column: pnas.2002806117.sd04.xlsx-Signatures_in_3C_D_and_5E_F-Unnamed_416
Genes (6): CD320 GPR174 MAPRE1 NBL1 SERPINA1 TNIP1

Column: pnas.2002806117.sd04.xlsx-Signatures_in_3C_D_and_5E_F-Unnamed_417
Genes (6): ITGAE MAPRE3 PDCD1 PIK3CD RPS23 SZRD1

Column: pnas.2002806117.sd04.xlsx-Signatures_in_3C_D_and_5E_F-Unnamed_418
Genes (5): PIK3CG RPS3A SIRT2 UQCRFS1 ZBTB7A

Column: pnas.2002806117.sd04.xlsx-Signatures_in_3C_D_and_5E_F-Unnamed_419
Genes (6): IL23A LMO4 NDUFV2 PLA2G2A PRR4 TRIM32

Column: pnas.2002806117.sd04.xlsx-Signatures_in_3C_D_and_5E_F-Unnamed_420
Genes (5): CYRIB FOXC1 NDFIP2 PLA2G5 PRELID1

Column: pnas.2002806117.sd04.xlsx-Signatures_in_3C_D_and_5E_F-Unnamed_421
Genes (6): IL17D PDPK1 PPP1R15A SH2D2A SRGAP2 TPX2

Column: pnas.2002806117.sd04.xlsx-Signatures_in_3C_D_and_5E_F-Unnamed_422
Genes (6): CD244 PAXIP1 PRF1 PTPRN2 SARAF SERPINF2

Column: pnas.2002806117.sd04.xlsx-Signatures_in_3C_D_and_5E_F-Unnamed_423
Genes (6): IFI44 NINL PBXIP1 PIK3CA PLP1 ZNHIT1

Column: pnas.2002806117.sd04.xlsx-Signatures_in_3C_D_and_5E_F-Unnamed_424
Genes (6): CEP131 DNAJC8 NOP53 PIK3CD PLSCR1 SLC27A2

Column: pnas.2002806117.sd04.xlsx-Signatures_in_3C_D_and_5E_F-Unnamed_425
Genes (6): ANKRD35 CEP152 ECH1 IL20RB PIK3CG RPL7

Column: pnas.2002806117.sd04.xlsx-Signatures_in_3C_D_and_5E_F-Unnamed_426
Genes (6): ACP5 AP1M1 BARD1 FOXE3 PIK3R1 RPS21

Column: pnas.2002806117.sd04.xlsx-Signatures_in_3C_D_and_5E_F-Unnamed_427
Genes (6): CNOT1 CTLA4 PKNOX1 RPL14 ST8SIA4 TLR9

Column: pnas.2002806117.sd04.xlsx-Signatures_in_3C_D_and_5E_F-Unnamed_428
Genes (6): ARHGAP11B ATP6V1F MYO16 PLCG2 RPL36 TREM2

Column: pnas.2002806117.sd04.xlsx-Signatures_in_3C_D_and_5E_F-Unnamed_429
Genes (6): ARHGAP25 ARHGEF12 ATP7A DBNL TREM1 USP33

Column: pnas.2002806117.sd04.xlsx-Signatures_in_3C_D_and_5E_F-Unnamed_430
Genes (6): ATP1A1 IL20RB PARP15 PDS5B POLB SDHAF2

Column: pnas.2002806117.sd04.xlsx-Signatures_in_3C_D_and_5E_F-Unnamed_431
Genes (6): FOXM1 IGFLR1 RPL30 SNX5 TLR9 TOLLIP

Column: pnas.2002806117.sd04.xlsx-Signatures_in_3C_D_and_5E_F-Unnamed_432
Genes (6): HLA-DRA PPARA RHOC RPLP2 WAPL WNT4

Column: pnas.2002806117.sd04.xlsx-Signatures_in_3C_D_and_5E_F-Unnamed_433
Genes (6): DERA ELOC SASH3 TRIM35 UGT1A1 ZNF791

Column: pnas.2002806117.sd04.xlsx-Signatures_in_3C_D_and_5E_F-Unnamed_434
Genes (6): ACSL1 CDK19 PCED1B PIM1 POU1F1 PPARD

Column: pnas.2002806117.sd04.xlsx-Signatures_in_3C_D_and_5E_F-Unnamed_435
Genes (6): APBB1IP CDK6 CUL9 DCP2 PPARG RPL38

Column: pnas.2002806117.sd04.xlsx-Signatures_in_3C_D_and_5E_F-Unnamed_436
Genes (6): CLASP2 POLR2E POU2F2 PPBP TNFAIP8 TRPS1

Column: pnas.2002806117.sd04.xlsx-Signatures_in_3C_D_and_5E_F-Unnamed_437
Genes (6): BLVRA POGZ PPT1 PXK RPS5 SHLD2

Column: pnas.2002806117.sd04.xlsx-Signatures_in_3C_D_and_5E_F-Unnamed_438
Genes (6): CD82 ODAM PELI1 PHF8 PTP4A1 RC3H2

Column: pnas.2002806117.sd04.xlsx-Signatures_in_3C_D_and_5E_F-Unnamed_439
Genes (6): APPL2 DLL4 GNL3 MAN1A1 SMC5 SUMO3

Column: pnas.2002806117.sd04.xlsx-Signatures_in_3C_D_and_5E_F-Unnamed_440
Genes (6): ACER3 ANKLE2 CCNG1 GON4L PDIA4 SNX9

Column: pnas.2002806117.sd04.xlsx-Signatures_in_3C_D_and_5E_F-Unnamed_441
Genes (5): LAX1 OASL PRCP RPS20 YWHAH

Column: pnas.2002806117.sd04.xlsx-Signatures_in_3C_D_and_5E_F-Unnamed_442
Genes (6): CCM2 DZIP3 FEM1A FLNA PPP2R3C SF3B3

Column: pnas.2002806117.sd04.xlsx-Signatures_in_3C_D_and_5E_F-Unnamed_443
Genes (5): ABRAXAS2 BANK1 GTPBP8 IL17RB RPL36A

Column: pnas.2002806117.sd04.xlsx-Signatures_in_3C_D_and_5E_F-Unnamed_444
Genes (6): HERC5 HLA-DPA1 LPIN1 NLRP2 RGL4 RIF1

Column: pnas.2002806117.sd04.xlsx-Signatures_in_3C_D_and_5E_F-Unnamed_445
Genes (5): PPP2R5C PPP3CA RASA1 UQCRH VPS35

Column: pnas.2002806117.sd04.xlsx-Signatures_in_3C_D_and_5E_F-Unnamed_446
Genes (6): CEP68 CNN2 IFIT3 PPP3CB SMC4 TBC1D23

Column: pnas.2002806117.sd04.xlsx-Signatures_in_3C_D_and_5E_F-Unnamed_447
Genes (6): AXL CCT5 FBXL7 RPL27A SIRPG TNFSF10

Column: pnas.2002806117.sd04.xlsx-Signatures_in_3C_D_and_5E_F-Unnamed_448
Genes (5): PRF1 PRKCD PSME4 RPS3 TSPO

Column: pnas.2002806117.sd04.xlsx-Signatures_in_3C_D_and_5E_F-Unnamed_449
Genes (5): DOCK10 GDI2 MX1 RRS1 SELENOS

Column: pnas.2002806117.sd04.xlsx-Signatures_in_3C_D_and_5E_F-Unnamed_450
Genes (6): AAMP CHD7 GADD45B MLLT11 PLGRKT SYNE2

Column: pnas.2002806117.sd04.xlsx-Signatures_in_3C_D_and_5E_F-Unnamed_451
Genes (6): CEP15 FLT3LG PRKAR1A PRKD1 RPS25 UBASH3A

Column: pnas.2002806117.sd04.xlsx-Signatures_in_3C_D_and_5E_F-Unnamed_452
Genes (6): ASH1L HDAC1 ITPR1 PLCB1 PRKCB RPL23A

Column: pnas.2002806117.sd04.xlsx-Signatures_in_3C_D_and_5E_F-Unnamed_453
Genes (6): ADGRG1 ETV7 PBK PCID2 PDS5A RPS28

Column: pnas.2002806117.sd04.xlsx-Signatures_in_3C_D_and_5E_F-Unnamed_454
Genes (6): AXL BOP1 COX6A1 PRKCQ PRR5L RPL31

Column: pnas.2002806117.sd04.xlsx-Signatures_in_3C_D_and_5E_F-Unnamed_455
Genes (6): AAK1 CKLF JAKMIP1 MGA PRKCD PRKCZ

Column: pnas.2002806117.sd04.xlsx-Signatures_in_3C_D_and_5E_F-Unnamed_456
Genes (6): FBXW11 MAPK7 PAG1 RPL11 SNX1 YJU2

Column: pnas.2002806117.sd04.xlsx-Signatures_in_3C_D_and_5E_F-Unnamed_457
Genes (6): GLA ITFG2 MAPK13 NAA50 TINF2 UBR2

Column: pnas.2002806117.sd04.xlsx-Signatures_in_3C_D_and_5E_F-Unnamed_458
Genes (6): MAP2K3 MPHOSPH9 NCAPD3 PKN1 RPL37 SNAP47

Column: pnas.2002806117.sd04.xlsx-Signatures_in_3C_D_and_5E_F-Unnamed_459
Genes (6): HNRNPR IKZF4 PRKCQ PROC RPL34 USP22

Column: pnas.2002806117.sd04.xlsx-Signatures_in_3C_D_and_5E_F-Unnamed_460
Genes (6): ATP5IF1 IL36G IVNS1ABP PRKCZ TTC28 ZNF683

Column: pnas.2002806117.sd04.xlsx-Signatures_in_3C_D_and_5E_F-Unnamed_461
Genes (6): CITED2 CLASP1 DPF2 LTB4R2 METTL8 PRKDC

Column: pnas.2002806117.sd04.xlsx-Signatures_in_3C_D_and_5E_F-Unnamed_462
Genes (6): CAPN1 MMP26 PRLR RBPJ RPS18 SUN1

Column: pnas.2002806117.sd04.xlsx-Signatures_in_3C_D_and_5E_F-Unnamed_463
Genes (5): ANP32B AZU1 HAUS5 PRNP RPL10A

Column: pnas.2002806117.sd04.xlsx-Signatures_in_3C_D_and_5E_F-Unnamed_464
Genes (6): CYP26B1 GCNT1 LRRC8A NELFE OBSL1 RNMT

Column: pnas.2002806117.sd04.xlsx-Signatures_in_3C_D_and_5E_F-Unnamed_465
Genes (6): GALNT2 METTL3 PPP1R13B PSEN1 RPS13 RTF2

Column: pnas.2002806117.sd04.xlsx-Signatures_in_3C_D_and_5E_F-Unnamed_466
Genes (6): CYP26B1 GALNT1 RPL9 RRP8 SEC11C SUCNR1

Column: pnas.2002806117.sd04.xlsx-Signatures_in_3C_D_and_5E_F-Unnamed_467
Genes (6): ACAD8 GLIPR2 MAU2 PSEN1 PSMA1 S100A11

Column: pnas.2002806117.sd04.xlsx-Signatures_in_3C_D_and_5E_F-Unnamed_468
Genes (6): ABAT B2M METTL26 RPL13 SLAMF8 SPECC1L

Column: pnas.2002806117.sd04.xlsx-Signatures_in_3C_D_and_5E_F-Unnamed_469
Genes (6): HSD17B11 IFNK NCAPH PDLIM7 PSMA6 SUPT16H

Column: pnas.2002806117.sd04.xlsx-Signatures_in_3C_D_and_5E_F-Unnamed_470
Genes (6): CTDNEP1 EEF2 HVCN1 PSMB4 RFC1 SLAMF8

Column: pnas.2002806117.sd04.xlsx-Signatures_in_3C_D_and_5E_F-Unnamed_471
Genes (5): AATF CHD9 DUSP22 LXN SIRT1

Column: pnas.2002806117.sd04.xlsx-Signatures_in_3C_D_and_5E_F-Unnamed_472
Genes (6): CTNNBIP1 DAPK2 ITGB3BP PSMB10 RPSA STT3A

Column: pnas.2002806117.sd04.xlsx-Signatures_in_3C_D_and_5E_F-Unnamed_473
Genes (6): CAMK1D RPL17 RYBP SCCPDH SYNGR2 TWSG1

Column: pnas.2002806117.sd04.xlsx-Signatures_in_3C_D_and_5E_F-Unnamed_474
Genes (6): MFF PGLYRP4 PTAFR RPL4 TARDBP TOX2

Column: pnas.2002806117.sd04.xlsx-Signatures_in_3C_D_and_5E_F-Unnamed_475
Genes (6): CBX5 CLK1 PELI1 PTGDR RGS2 UBE2V2

Column: pnas.2002806117.sd04.xlsx-Signatures_in_3C_D_and_5E_F-Unnamed_476
Genes (6): BRD4 PTGER1 SF3A3 STOM ZMIZ1 ZSCAN16

Column: pnas.2002806117.sd04.xlsx-Signatures_in_3C_D_and_5E_F-Unnamed_477
Genes (6): EIF4B MCTP2 PES1 PTGER2 RNF170 SLC39A10

Column: pnas.2002806117.sd04.xlsx-Signatures_in_3C_D_and_5E_F-Unnamed_478
Genes (6): BAD CENPE PARK7 PTGER3 RPL21 ZFYVE26

Column: pnas.2002806117.sd04.xlsx-Signatures_in_3C_D_and_5E_F-Unnamed_479
Genes (5): CYB5R3 MFSD6 PTGER4 RPL13A SUZ12

Column: pnas.2002806117.sd04.xlsx-Signatures_in_3C_D_and_5E_F-Unnamed_480
Genes (6): MT-ND3 PTGER4 PTGFR REC8 SCAMP2 SCRIB

Column: pnas.2002806117.sd04.xlsx-Signatures_in_3C_D_and_5E_F-Unnamed_481
Genes (6): AICDA CDK20 FASLG PTGIR RPL35A ZNF706

Column: pnas.2002806117.sd04.xlsx-Signatures_in_3C_D_and_5E_F-Unnamed_482
Genes (6): GTPBP4 IFITM3 LYPLA2 PREX1 PTGIS RPL7A

Column: pnas.2002806117.sd04.xlsx-Signatures_in_3C_D_and_5E_F-Unnamed_483
Genes (6): ABCA2 CCNDBP1 NCK1 NCOA4 SH3RF1 TMIGD3

Column: pnas.2002806117.sd04.xlsx-Signatures_in_3C_D_and_5E_F-Unnamed_484
Genes (6): CORO1C GPAM ORC6 PA2G4 PTGS1 RPL6

Column: pnas.2002806117.sd04.xlsx-Signatures_in_3C_D_and_5E_F-Unnamed_485
Genes (6): NDUFB4 ORC3 PTGS2 PTPN2 RBL2 SIRPG

Column: pnas.2002806117.sd04.xlsx-Signatures_in_3C_D_and_5E_F-Unnamed_486
Genes (6): ARL2BP CD2AP COX5B PTPN2 PTPN6 RASGEF1A

Column: pnas.2002806117.sd04.xlsx-Signatures_in_3C_D_and_5E_F-Unnamed_487
Genes (6): BAK1 CCR5 HAMP PTPN7 RPS29 SPO11

Column: pnas.2002806117.sd04.xlsx-Signatures_in_3C_D_and_5E_F-Unnamed_488
Genes (6): CYP4F11 LEPROTL1 LYST NUP62 PTPN11 SEC13

Column: pnas.2002806117.sd04.xlsx-Signatures_in_3C_D_and_5E_F-Unnamed_489
Genes (6): EMC7 PTPRC QSOX1 RABGAP1 RPL18 SLAMF7

Column: pnas.2002806117.sd04.xlsx-Signatures_in_3C_D_and_5E_F-Unnamed_490
Genes (6): ILK PIP4K2A PPP1R15A PTX3 TBC1D7 ZP4

Column: pnas.2002806117.sd04.xlsx-Signatures_in_3C_D_and_5E_F-Unnamed_491
Genes (6): DAD1 POLA2 RPL18A SLC46A2 WFDC1 ZBTB32

Column: pnas.2002806117.sd04.xlsx-Signatures_in_3C_D_and_5E_F-Unnamed_492
Genes (6): GSPT2 ID2 MYH9 NLRC4 PTPRC TMBIM4

Column: pnas.2002806117.sd04.xlsx-Signatures_in_3C_D_and_5E_F-Unnamed_493
Genes (6): EID1 FXYD5 PLSCR1 PTPRJ RAC1 SRP19

Column: pnas.2002806117.sd04.xlsx-Signatures_in_3C_D_and_5E_F-Unnamed_494
Genes (6): BAX IL21 ITM2A KIF4A RAB3GAP1 RPL8

Column: pnas.2002806117.sd04.xlsx-Signatures_in_3C_D_and_5E_F-Unnamed_495
Genes (6): C19orf53 CARD18 GINS2 PURA TTC19 ZNF318

Column: pnas.2002806117.sd04.xlsx-Signatures_in_3C_D_and_5E_F-Unnamed_496
Genes (6): DGKH RARRES2 RPS27A SELENOK SPDYA XRCC5

Column: pnas.2002806117.sd04.xlsx-Signatures_in_3C_D_and_5E_F-Unnamed_497
Genes (6): CNOT6L EIF3I RAB27A RB1 STK4 TTYH3

Column: pnas.2002806117.sd04.xlsx-Signatures_in_3C_D_and_5E_F-Unnamed_498
Genes (6): ACE2 CDC26 EIF3E RAC1 SOX4 VDAC3

Column: pnas.2002806117.sd04.xlsx-Signatures_in_3C_D_and_5E_F-Unnamed_499
Genes (6): ALOX15B ESD NR4A2 RAC2 SIGIRR UBE2K

Column: pnas.2002806117.sd04.xlsx-Signatures_in_3C_D_and_5E_F-Unnamed_500
Genes (6): FABP5 HRH4 MRPS21 MTOR RAG1 RPL35

Column: pnas.2002806117.sd04.xlsx-Signatures_in_3C_D_and_5E_F-Unnamed_501
Genes (6): ABL1 GIMAP4 RAG2 RPL19 RWDD2B TRPV4

Column: pnas.2002806117.sd04.xlsx-Signatures_in_3C_D_and_5E_F-Unnamed_502
Genes (6): GTF3C1 IL21 MEAF6 REL RPS10 STXBP4

Column: pnas.2002806117.sd04.xlsx-Signatures_in_3C_D_and_5E_F-Unnamed_503
Genes (5): CD52 HEPACAM2 PET100 RARA RELA

Column: pnas.2002806117.sd04.xlsx-Signatures_in_3C_D_and_5E_F-Unnamed_504
Genes (6): BCL2 ELOB MEIOB NOSIP RELB WARS1

Column: pnas.2002806117.sd04.xlsx-Signatures_in_3C_D_and_5E_F-Unnamed_505
Genes (6): BCL6 CRBN EPGN GNGT2 NAA10 RELB

Column: pnas.2002806117.sd04.xlsx-Signatures_in_3C_D_and_5E_F-Unnamed_506
Genes (6): BCL3 CNEP1R1 CYTIP LRRC42 NDUFB11 PROK2

Column: pnas.2002806117.sd04.xlsx-Signatures_in_3C_D_and_5E_F-Unnamed_507
Genes (6): BCL6 IFIT1 RORA RPS14 SNRPB SYCE2

Column: pnas.2002806117.sd04.xlsx-Signatures_in_3C_D_and_5E_F-Unnamed_508
Genes (6): BCR CDH26 CHURC1 GATD3 SNX33 SYT11

Column: pnas.2002806117.sd04.xlsx-Signatures_in_3C_D_and_5E_F-Unnamed_509
Genes (6): CPNE2 RORA RPL22 RPS19 SF3B4 SUN2

Column: pnas.2002806117.sd04.xlsx-Signatures_in_3C_D_and_5E_F-Unnamed_510
Genes (5): BDKRB1 DUS2 LSM7 RAD54B RORC

Column: pnas.2002806117.sd04.xlsx-Signatures_in_3C_D_and_5E_F-Unnamed_511
Genes (6): BDKRB2 CCT3 FBXO7 FYN ROGDI RPS3

Column: pnas.2002806117.sd04.xlsx-Signatures_in_3C_D_and_5E_F-Unnamed_512
Genes (6): C12orf57 GAK RACK1 S100A8 SATB1 SYNGR2

Column: pnas.2002806117.sd04.xlsx-Signatures_in_3C_D_and_5E_F-Unnamed_513
Genes (6): CEACAM1 DYNLL1 NIPBL S100A9 SUN2 WHRN

Column: pnas.2002806117.sd04.xlsx-Signatures_in_3C_D_and_5E_F-Unnamed_514
Genes (6): ANAPC13 CCL2 DTHD1 ESYT1 S100A12 TOMM7

Column: pnas.2002806117.sd04.xlsx-Signatures_in_3C_D_and_5E_F-Unnamed_515
Genes (6): CATSPERZ CCL5 F2R MBNL1 PRKAR1B SAA1

Column: pnas.2002806117.sd04.xlsx-Signatures_in_3C_D_and_5E_F-Unnamed_516
Genes (6): ARRB2 CCL19 FIP1L1 FUT8 POC1A SAA2

Column: pnas.2002806117.sd04.xlsx-Signatures_in_3C_D_and_5E_F-Unnamed_517
Genes (6): CASP2 CCL21 CRIM1 EIF3L INTS7 SAA4

Column: pnas.2002806117.sd04.xlsx-Signatures_in_3C_D_and_5E_F-Unnamed_518
Genes (6): C5orf22 CNOT10 GIMAP7 SCN9A STAT2 XCL1

Column: pnas.2002806117.sd04.xlsx-Signatures_in_3C_D_and_5E_F-Unnamed_519
Genes (6): ANAPC15 CCL1 CXCR6 PVRIG RPS7 SDC4

Column: pnas.2002806117.sd04.xlsx-Signatures_in_3C_D_and_5E_F-Unnamed_520
Genes (6): AHCTF1 CCL2 PRDM1 SNW1 SRGAP2 TECR

Column: pnas.2002806117.sd04.xlsx-Signatures_in_3C_D_and_5E_F-Unnamed_521
Genes (6): CCL3 PIF1 PSMB1 RPS15A RTTN ZNF335

Column: pnas.2002806117.sd04.xlsx-Signatures_in_3C_D_and_5E_F-Unnamed_522
Genes (6): ASPM CCL3L1 CMPK2 LY6E RGS10 SAMSN1

Column: pnas.2002806117.sd04.xlsx-Signatures_in_3C_D_and_5E_F-Unnamed_523
Genes (6): BLM CCL4 KIF22 METRNL NSL1 RPS16

Column: pnas.2002806117.sd04.xlsx-Signatures_in_3C_D_and_5E_F-Unnamed_524
Genes (6): ARL4C CCL5 CD9 ISG15 SIN3A VSIR

Column: pnas.2002806117.sd04.xlsx-Signatures_in_3C_D_and_5E_F-Unnamed_525
Genes (6): CCL7 CDKN2A CLDND1 FERMT3 NOD2 ZNF385A

Column: pnas.2002806117.sd04.xlsx-Signatures_in_3C_D_and_5E_F-Unnamed_526
Genes (6): CCL8 CD48 CDK6 RSAD2 SEMA4A SYF2

Column: pnas.2002806117.sd04.xlsx-Signatures_in_3C_D_and_5E_F-Unnamed_527
Genes (6): CCL11 KANK2 NAB1 RPL29 SFRP1 ZC3H7A

Column: pnas.2002806117.sd04.xlsx-Signatures_in_3C_D_and_5E_F-Unnamed_528
Genes (6): CCL13 CXCR5 FAM174C HLA-DQA1 RPS4X SH2B1

Column: pnas.2002806117.sd04.xlsx-Signatures_in_3C_D_and_5E_F-Unnamed_529
Genes (6): ADGRG5 CCL14 CD44 CHMP2B NFKBIZ PSMD11

Column: pnas.2002806117.sd04.xlsx-Signatures_in_3C_D_and_5E_F-Unnamed_530
Genes (6): ACTR3 AZI2 BHLHE40 CCL15 HINFP TPT1

Column: pnas.2002806117.sd04.xlsx-Signatures_in_3C_D_and_5E_F-Unnamed_531
Genes (6): ARHGAP1 CCL16 RNF167 SFTPD TOGARAM2 UBE2B

Column: pnas.2002806117.sd04.xlsx-Signatures_in_3C_D_and_5E_F-Unnamed_532
Genes (6): C2CD3 C9orf78 CCL17 DCLRE1C NDUFB2 ZDHHC18
